Paper: PMC4244319
Gene lists read by software from the paper's tables and supplementary files (Rummagene). Names were converted to human gene symbols, whatever the organism studied; row order is not kept.

Column: cjc-33-11-556.nxml--Gene_name
Genes (22): LARS1 ADAMTS18 EFEMP1 PTPRG FBLN2 DUSP6 GADD45G IGFBP6 PCDH10 WIF1 DLEC1 LTBP2 ZNF382 CRIP2 BRD7 IRF8 ADAMTS9 MIPOL1 CRYAB RASSF1 MMP19 CMTM3
